Paper: PMC12866115
Gene lists read by software from the paper's tables and supplementary files (Rummagene). Names were converted to human gene symbols, whatever the organism studied; row order is not kept.

Column: mmc2.xls-VenDown_ComboNonSig_genes_480-Gene
Genes (476): AAMP, AASDHPPT, ABHD17A, ACBD7, ACKR4, ACTL6A, ACTR3, ADAMTS15, ADAMTS6, ALDH18A1, ALDH3A1, ALG10, AMY1B, ANAPC10, ANXA8L1, APOBEC3H, APPBP2, ARB2A, ARL3, ATE1, ATF1, ATF2, ATP1B4, ATP5F1D, ATP5PB, ATP6V1B2, ATP6V1G1, AVEN, BIRC6, BLTP1, BMI1, BPIFB2, BRIX1, BRK1, C14orf39, C1orf54, C8orf88, CA10, CAD, CALB2, CAPZA2, CAV3, CBFA2T3, CCDC117, CCDC152, CCNB2, CCT2, CCT4, CCT7, CD52, CDC123, CDC14A, CDC37, CDC73, CDK7, CDKN1B, CDKN2A, CDRT15, CDRT15L2, CFAP97D1, CFHR3, CHD3, CHMP2A, CHORDC1, CHRNE, CHRNG, CHTOP, CLASRP, CLEC10A, CLP1, CMPK1, CNGB3, COA5, COASY, COL11A2, COL26A1, COMMD10, COX6B1, COX7C, COX8A, CPZ, CROT, CTNNBL1, CTSB, CWC22, CYCS, CYP2C18, CYP2R1, CYP3A43, CYP4V2, CYTH3, CYTIP, DAD1, DARS2, DBF4, DCTN5, DDIT4, DDX10, DDX49, DDX5, DDX6, DEFB1, DEFB103B, DEFB104B, DEFB105B, DEFB135, DHX15, DHX57, DHX58, DKC1, DMRTC1B, DNAH2, DOCK10, DPP4, DTL, DYRK1A, EDC4, EEF1D, EFCAB3, EIF2A, EIF2B4, EIF3E, EIF4A1, EIF4A3, EIF5A, EIF5B, ELL2, ELOF1, EMC6, ENTPD4, EPN2, ERCC2, ERVV-2, ERVW-1, ESRRA, EXOSC4, FABP7, FAM153A, FAM156A, FAM168B, FAM76B, FARSA, FAU, FECH, FGF10, FGF20, FGF4, FH, FNBP1L, FOXP2, FPGS, FRG2B, FXYD6-FXYD2, FZD9, G3BP1, GART, GCFC2, GCNA, GFER, GFM2, GLRA1, GNGT1, GOLGA8M, GOSR2, GPR171, GRAMD2B, GRWD1, GTPBP10, H2AB1, H2AC16, HAUS8, HBM, HDAC9, HES2, HIRA, HNRNPA0, HNRNPH1, HNRNPM, HS1BP3, HS2ST1, HSD17B8, HSFX2, HSPA9, IARS2, IFIT1, IFITM3, IFNA21, IFNGR1, IFT172, IFT81, IGIP, IL3, INTS11, ISY1, ITGB3BP, KANSL2, KAT5, KAT7, KCNB1, KCTD11, KDM1B, KIN, KLHL15, KRR1, KRTAP1-5, KRTAP10-1, KRTAP10-6, KRTAP22-1, KRTAP23-1, KRTAP3-3, KRTAP4-6, KRTAP5-6, KRTAP9-4, LARP1, LCE1A, LEPR, LIME1, LIPT2, LPCAT3, LRRC32, LSM4, LTV1, LYRM7, LYSMD3, LYZL2, MAD2L1BP, MAGEA2B, MAST2, MASTL, MCM2, MED10, MED14, MED15, MED20, MED21, METAP2, METTL17, MIA3, MNT, MORC1, MRPL20, MRPL3, MRPL4, MRPL40, MRPL46, MRPL51, MRPL57, MRPL9, MRPS11, MRPS18B, MRPS27, MRPS31, MRPS34, MRPS6, MT1HL1, MT2A, MYG1, MZT2A, NAA20, NALF1, NAPA, NDUFA1, NDUFA5, NDUFB3, NEDD1, NFKB1, NFS1, NGFR, NKAIN2, NOL6, NOM1, NRF1, NSD1, NSMCE3, NSMCE4A, NUBP1, NUF2, NUTM2F, OBP2A, OIP5, ORC2, PAAF1, PAGE5, PAM16, PAPOLA, PATZ1, PCBP1, PCP4L1, PDC, PDE2A, PDE4A, PELP1, PEX26, PI4K2B, PIWIL4, PLEKHD1, PLK1, PNCK, PNMA1, PNMA6A, POLE, POLE2, POLR1A, POLR1C, POLR3B, POLR3H, POLRMT, POP7, POTEI, PPP1R21, PPP2R1A, PPP2R2B, PRIM1, PRMT5, PROM2, PRPF39, PRPF8, PSG11, PSMA4, PSMC1, PSMC2, PSMG1, PSMG2, PTGES3L-AARSD1, PTH2, PWP2, RAB10, RAB18, RAB4A, RABL3, RAD17, RAD51B, RAD9A, RAET1G, RANBP10, RASA4, RASA4B, RBL2, RBM28, RBM38, RBMXL1, RCC2, RCOR1, RDM1, RFC5, RFPL4AL1, RHOQ, RMI1, RNF113A, RNF222, ROPN1, RPL14, RPL4, RPP21, RPP38, RPS16, RPS7, RRM2, RRN3, RTEL1, RTF2, RUVBL1, SAR1A, SARNP, SAXO2, SCGB2A2, SCLT1, SDE2, SEC22A, SF3A2, SF3B3, SF3B6, SIGMAR1, SINHCAF, SKIC8, SLC17A5, SLC22A8, SLC24A1, SLC25A31, SLC25A5, SLC30A9, SLC35F1, SLC6A1, SLC7A1, SLC9A8, SLF2, SLFN12L, SMAD7, SMC1A, SMR3B, SNRNP25, SNRPD2, SOX15, SPATA20, SPI1, SPIC, SRRT, SSB, SSBP1, SSU72, STPG1, STX1A, SVIP, SYT5, TADA2B, TAF8, TAS2R43, TBCA, TCEAL7, TGDS, THG1L, TIMELESS, TIMM23, TIMMDC1, TMED10, TMEM115, TMEM174, TMPRSS11F, TMPRSS15, TMSB10, TNIK, TNIP1, TNRC6B, TOMM22, TOP1, TPTE, TRAT1, TRIM33, TRMT112, TRMT6, TSEN34, TSPAN19, TSPY1, TTC38, TTPA, TUBG1, TXNL4A, UBA6, UGT1A5, UGT1A6, UHMK1, UQCRQ, USP12, USP22, USP43, UXS1, VASH1, VCY, VCY1B, WASHC2A, WASL, WDR1, WDR12, WDR18, WDR25, WDR46, WFIKKN1, WRAP53, XCL1, YKT6, YPEL1, YWHAZ, ZBTB33, ZC3H12B, ZCRB1, ZDHHC20, ZDHHC7, ZHX1, ZNF415, ZNF486, ZNF57, ZNF587, ZNF619, ZNF667, ZNF727, ZRSR2
